Gene lists read by software from the paper's tables and supplementary files (Rummagene). Names were converted to human gene symbols, whatever the organism studied; row order is not kept.

Genes (6): ATP5PF, F2, F3, F5, F7, F8
Column: main.nxml-Table_2-Class

Paper: PMC11791249
